Paper: PMC9685057
Gene lists read by software from the paper's tables and supplementary files (Rummagene). Names were converted to human gene symbols, whatever the organism studied; row order is not kept.

Column: 12864_2022_Article_8997.pdf-5-mRNA
Genes (5): FXR2, IMPA1, BHLHE41, ECE1, CYP1B1
